Gene lists read by software from the paper's tables and supplementary files (Rummagene). Names were converted to human gene symbols, whatever the organism studied; row order is not kept.

Genes (49): CCDC194, TRIM72, NKX2-8, DHRS9, LCP2, ACOD1, EPHA7, KPNA7, IBSP, CACNA1I, SPTA1, PTPRC, BICDL2, TMEM95, TNF, CXCL9, CXCL11, HES2, ZNF385C, H3C12, LRP2, EGR4, NGFR, RXRG, IL1B, HEATR9, IFI30, RASSF10, GBP6, DCLK3, CCL4L2, C2CD4A, FGF9, CLIC5, MUC5AC, UPB1, CCL4, IFNB1, TRPM5, MAFA, GJA4, H2BC10, IFNL1, PAX5, HOXB9, SPN, OR2I1, GBP7, HSH2D
Column: 12985_2024_2595_MOESM1_ESM.docx-3-Name

Paper: PMC11660554
